Gene lists read by software from the paper's tables and supplementary files (Rummagene). Names were converted to human gene symbols, whatever the organism studied; row order is not kept.

Genes (5): C3, AGXT, ALB, APOA2, ASL
Column: krnb-15-06-1450054.nxml--5_UTR
Caption: whereby each 5′UTR was paired with all combinations of 3′UTR from the selected genes (**Table 2**)  Screening results for UTR combinatorial libraryAGXTALBAPOA2ASLC3CYP2E1FBAHPXORMReference

Genes (8): ALB, C3, AGXT, FBXO3, ASL, CYP2E1, HPX, APOA2
Column: krnb-15-06-1450054.nxml--3_UTR; krnb-15-06-1450054.nxml--3_UTR_1
Caption: whereby each 5′UTR was paired with all combinations of 3′UTR from the selected genes (**Table 2**)  Screening results for UTR combinatorial libraryAGXTALBAPOA2ASLC3CYP2E1FBAHPXORMReference

Paper: PMC6152433
